Source: Rummagene, which extracts columns of genes from supplementary tables. Genes are given as human symbols even where the study used another organism, and not in the table's order.

Genes (6): CCL3 IL10 IL17A IL2 IL4 IL6
Column: pone.0191634.s031.docx-0-Antibody
Caption: List of antibody panel for mouse T cells in SCBC.(DOCX)  Click here for additional data file

Genes (6): CCL4 IL10 IL17A IL2 IL4 IL6
Column: pone.0191634.s030.docx-0-Antibody
Caption: List of antibody panel for human T cells in single cell barcode chip (SCBC).(DOCX)  Click here for additional data file

Paper: PMC5779691
